Paper: PMC4827884
Gene lists read by software from the paper's tables and supplementary files (Rummagene). Names were converted to human gene symbols, whatever the organism studied; row order is not kept.

Column: ibpc-9-059.nxml--Gene
Caption: and potential for bias,28 and this mode of scientific inquiry has largely been abandoned. **Table 1**  Summary of candidate gene pharmacogenetics studies using antihypertensive medicationsACECYP2D6ADRB1ADRB2GRK4NEDD4L
Genes (6): ACE ADRB1 ADRB2 CYP2D6 GRK4 NEDD4L
